Paper: PMC11241178
Source: Rummagene, which extracts columns of genes from supplementary tables. Genes are given as human symbols even where the study used another organism, and not in the table's order.

Column: ijms-25-07077.nxml-Table_1-Target
Genes (11): CASP3, CCL2, CFLAR, CXCL1, ICAM1, JUNB, MAP3K7, MAPK8, MMP3, MMP9, NFKB1
